Paper: PMC8865985
Gene lists read by software from the paper's tables and supplementary files (Rummagene). Names were converted to human gene symbols, whatever the organism studied; row order is not kept.

Column: OMCL2022-2946989.nxml--Unnamed_0
Caption: the criterion of |log2 fold change| > 2 and P < 0.01 (Figure 1(a); **Table 1**  The differentially expressed genes in gastric cancerUp-regulatedVAV2PDCD4ATP11ADMRTA1KIF22GTPBP4KITE2F3RAD51AP1SLC26A9NT5DC2BOP1ACTR5UBE2TNUP107Down-regulatedATICPUF60POLR1CTMEM206DDAH2NUDT5ERFTIMELESSHSPH1SPTAN1EZH2
Genes (26): ACTR5 ATIC ATP11A BOP1 DDAH2 DMRTA1 E2F3 ERF EZH2 GTPBP4 HSPH1 KIF22 KIT NT5DC2 NUDT5 NUP107 PACC1 PDCD4 POLR1C PUF60 RAD51AP1 SLC26A9 SPTAN1 TIMELESS UBE2T VAV2
